Paper: PMC10618727
Source: Rummagene, which extracts columns of genes from supplementary tables. Genes are given as human symbols even where the study used another organism, and not in the table's order.

Column: 468.nxml-Table_1-Unnamed_2
Genes (14): ABCF2 CCNA1 CEBPA CSN3 DDOST DOCK8 IRF7 MYNN RALY RUSF1 SF3A3 STT3B TLE1 UBE3B

Column: bcd-23-0020_supplementary_tables_s1_to_s15_suppst1.xlsx-Table_S4-Table_S4_AML-_and_AML_LSC-associated_HLA_class_I_targets
Genes (215): AAAS ABCF2 ABHD2 ACLY ACSL1 ACTN4 ADA2 ADD1 ADRM1 AEBP2 AFF1 AGAP3 ALDOA ANLN ANXA1 ANXA2 ASAP1 ATF6B BAZ1B BAZ2B BEST1 BFAR BMI1 C5orf15 CARD9 CASP3 CCNA1 CCNH CD34 CDAN1 CDC7 CEBPA CENPF CEP85 CHD1L CLCN7 CNOT4 CPNE1 CPSF2 CPXM1 CREG1 CSN3 CTU1 DCAF1 DDOST DDX18 DDX51 DHX9 DMXL2 DNM2 DNTT DOCK2 DOCK8 DOK1 DYNC2I2 ECPAS EDC4 ELF4 EMB EMC1 EMG1 EMP3 EVI2A FABP5 FANCA FBRS FBXO7 FES FLNB FRYL GAN GINS3 GLE1 GRB2 GRN GTF2I HDAC6 HERC5 HK1 HMMR IDS IFFO1 IRAK1 IRAK3 IREB2 IRF5 IRF7 IST1 KDM2A KDM3A KDM4C KDM5B KMT2A KMT2B KNTC1 KTN1 KYNU LYL1 MADD MAML1 MASTL MAX MCM2 MED14 MED18 MED23 MED24 MEFV MIER1 MNDA MSLN MTMR6 MYD88 MYNN MYOF NAIP NCF2 NEK6 NIPBL NISCH NMD3 NOB1 NOL11 NRBF2 NSD2 NSD3 NUCB2 OAS1 OAS2 OAZ2 OSCAR OSTF1 OTUD4 PARP4 PARVG PCLAF PCNA PER1 PGAM5 PI4KA PLEC PLPPR3 PLRG1 POLR2L POLR3E POMT1 PPID PPM1G PPP4R1 PRPF19 PSME3 PTPN2 RAB44 RALY RAN RARA RBM18 RCOR1 RPN2 RRP12 RSL24D1 RTN4 RUFY1 RUSF1 SF3A3 SF3B1 SIRPA SKAP2 SLC30A6 SMC1A SNX1 SNX17 SNX19 SNX20 SP2 SPAST SRP14 STT3A STT3B SUSD1 SYMPK TBCEL TET3 TEX2 TGIF2 THOC2 TLE3 TLE4 TLR2 TLR7 TLR8 TMED3 TMX2 TOP1 TPR TRAF3IP3 TROAP TTC7A UBE4B UBR4 UHRF1 UNG UPF2 USF1 VCAN VILL VPS16 VRK3 WAS WDFY4 WDR3 WDR76 ZC3H3 ZFP14 ZPR1
